Paper: PMC9108177
Source: Rummagene, which extracts columns of genes from supplementary tables. Genes are given as human symbols even where the study used another organism, and not in the table's order.

Column: Table1.XLSX-Table_S3-Table_S3_DEGs_between_two_immune_subtypes
Caption: Click here for additional data file
Genes (1052): CSF1R, ZNF850, FAM227A, NXPE3, ABR, IFNGR1, CTSZ, PLOD1, HTR7, DNAJB6, RARA, RINL, SCCPDH, CHST15, CASP3, ADAP1, PRLR, MBD2, CASP1, SMIM24, MARCO, PPARD, TLR4, ITPR2, DNM1, ARHGAP5, RGS9BP, ADAM22, STAC3, SKAP2, SLC46A2, CD4, USP3, CD93, CSTA, FGL2, GM2A, C19orf38, SAT1, EHD4, PITPNM1, LTB4R2, MVP, OSTF1, COTL1, DEPTOR, LILRB4, IL10RA, SMAD3, MPEG1, HOXB6, GNAI2, RAB3A, TIPE2, PAQR8, PIK3R5, MAST1, OAS1, CNOT12, PAK1, HOXB7, AGPAT3, SLC15A3, CES1, CACNA1C, SAMHD1, SIX3, FCN1, RAB31, MPL, PYCARD, LY96, RIN1, CPNE8, CSF2RA, CCR5, NMT2, SERPINI2, HDGFL3, CAST, KBTBD8, SNX21, CD180, PKD2, CD36, HLA-DRA, CTSD, ANXA2, DPY19L2, IL13RA1, CRIP3, C16orf96, RELT, TRH, LILRB1, NLRP12, CIROZ, AVPR1B, ZNF84, FRMD6, TM7SF3, AIFM2, GRK6, FOSL2, TMEM150B, LY86, ZYX, ALDH7A1, TRIM74, PELI3, HIVEP3, GIMAP1, ETV6, ADAMDEC1, AKR1B1, TMT1B, IQCE, NFAM1, ZC3HAV1L, CEP41, PLB1, NTNG2, DPYD, ZDHHC7, IFI27L2, UPP1, LPXN, LY6G6C, POR, CD37, RALB, LILRA6, S100A12, MARCHF2, RAB3D, HK3, HOXB5, SLC49A3, HORMAD1, RAB29, FLVCR2, PILRA, MEST, ZNF114, STK26, LSM10, ADGRE1, MS4A4E, FAIM, RNPEPL1, KCTD12, UGT2B11, HAVCR2, SH3BP1, SMO, LAMTOR2, CX3CR1, PTPN18, TASL, MAPK7, LRRC25, WARS1, GPR132, SLC66A3, KCNE1, TBC1D32, OAZ1, FBP1, CTH, DAPP1, LACTB, OCEL1, ATP13A2, ITGA7, DDX60L, DESI1, SMAP2, KMO, TMEM127, MEX3A, CXCR2, ZNF571, RCBTB2, ZNF878, CYP4F11, KLF13, PADI2, IL4I1, ARHGAP4, MYL12A, LILRA1, PMM1, CIB3, SOX4, PACSIN3, AIM2, UBE2D1, PDE7B, ZNF20, CD300LB, SLC35F6, LILRA5, ATP1B1, ATP6V1A, S100A9, CERS4, ZNF610, EHBP1L1, IQSEC2, PLXNB2, B4GALT1, CD300E, CDCA7L, CDK6, SLC12A9, PDZD7, ASGR1, MYO7A, SORT1, PSMB9, GPR35, ZNF703, PITPNM2, SLC7A7, SLC2A9, CYBB, VSIG2, TIGAR, SGSH, RPS6KA1, GPR65, PPT2, C1QTNF3, SLC16A3, OAS2, PLCB2, NRBP2, TREM1, SORCS2, CYTL1, SLC14A1, TDRD7, PSTPIP1, ARL6IP5, SLA, WRN, AUTS2, RCN3, RBM47, PRNP, CPQ, TLR6, CARD16, MARCKSL1, TNFAIP2, MICAL1, SLC11A1, RASSF2, PTPRO, ZNF10, GIMAP4, GLTP, VDR, SGMS2, MEX3B, DKK2, ZNF704, PGBD1, IRX1, UCP2, CAMTA2, ATP6V0E2, AIFM3, MLKL, ZSCAN12, PID1, DYSF, CES4A, RASSF3, TOM1, KIAA1549, ARPC1B, FAM20C, RNPEP, CRIP1, MYD88, NRGN, KLHL2, SERPINE1, RNF166, LRRC75A, ZNF726, IGSF6, ACP2, TMEM144, PFKFB4, VASP, HOXA4, CTSB, TFDP2, PDK4, SH2B3, ZNF233, CD101, ARHGAP30, CMBL, CHLSN, SNN, ITPKA, HLA-DMB, AFF2, FPR1, SRGAP2, YPEL1, ATP6V0D1, HOXA9, DUSP7, TLR1, TCN2, OGFR, STAG3, ASB2, ZNF107, BCKDHB, ZNF382, ARHGAP45, VANGL2, GPAT3, CD300LF, CENPV, APOL3, TMEM205, RHEX, MS4A7, CARNS1, MEGF9, MSRB1, TNNI2, HS1BP3, TPP1, UNC93B1, MAST4, GYPC, CCDC88B, MTSS2, TYROBP, ANXA4, OTUD1, GPRIN3, SIGLEC10, JPH4, SLC29A4, IFI30, TRIM8, HOXA10, ARPC5, TBC1D8, CDKN2D, LIPA, BLOC1S1, CPA3, SLC31A1, GPSM3, ITGB4, CCDC138, ZSCAN31, RASGRP4, GIMAP6, ZNF443, AHNAK, SRSF12, KIAA0930, NPL, CIMAP1B, RHOBTB3, PRKCQ, TMEM167A, EVI5, SMPDL3A, ZNF273, ZSCAN23, SRGAP2C, KYNU, LRRK2, TOX, DOK2, SIGLEC11, GRK3, SIPA1, PLA2G4A, CACNB1, ZNF385C, TLR2, NPC2, ST14, MMP2, ZNF503, STX3, KLF4, PLEKHO2, GPHN, RGS10, CLCN1, DCBLD2, CNIH4, NCF2, TLDC2, NUDT16, EPDR1, TWF2, TSPO, FERMT3, TAF4B, CASP5, PHACTR3, TRIB1, MAFB, ASGR2, ZNF486, HOXA6, ZNF85, SPI1, ARL5B, LOXL4, PRRT4, P2RY13, IL10RB, IL6R, MRC2, BCL6, TK2, NEK6, ZCCHC24, FKBP15, STX11, PBX3, FXYD6, CAP1, GYG1, BST2, FRAT2, ZNF253, SASH3, SERINC5, LTB4R, ALOX5AP, GATA2, DPEP2, MFSD2B, GAS7, ZNF91, ADGRA3, SIGLEC14, ZCWPW1, ZNF431, TOMM40L, IL10, RMDN2, SLC24A4, CASTOR2, KAT6B, S100A6, GMIP, IRF5, DNMT3A, MCOLN1, PLEC, LAT2, SAGE1, IMPDH1, NDFIP1, CCR2, QPRT, KIAA0513, DHRS9, RAB39A, FSTL3, PREX1, LILRA2, PPP1R18, TP53BP1, SAMD4A, BCKDK, PARP3, KCNQ1, LTBR, KCNE3, ABCD1, TLN1, ITPK1, IL31RA, C9orf72, GNGT2, CXCL16, TAS2R5, RHBDF2, HLX, TRIM6, GRN, HACD1, HNMT, ITM2A, STK32C, ANKRD33B, PDLIM2, NEDD4, DLL3, CDA, ZNF66, TMEM229B, PRSS36, MGAT1, SIGLEC9, MPP7, LACC1, ENOSF1, ACER3, PCBP3, GPX1, PRELID2, SH3BGRL3, C1orf54, SOAT1, ZNF70, IRF8, SPRY2, CHMP4B, WAS, ZNF138, FCER2, DTX4, GPC2, CSTB, PKIB, RIPK3, SELPLG, METTL9, ZNF429, IL1RN, CSRP1, TLR7, EFHD2, GSDMB, GGT1, GIMAP8, FCER1G, ATG3, STARD8, VENTX, MICAL2, KCNJ2, IL12RB1, SUCLG2, ZNF529, SPG21, ARHGAP26, WASF1, TMIGD2, FPR2, CD86, CBX2, GNB2, HTATIP2, HLA-DRB1, POLR3G, PDE4A, TLR5, LPCAT1, SPATA9, CYBA, PSAP, CDC42EP3, ZBTB8A, AGTRAP, MTMR11, RAB6B, ITGAM, GPCPD1, ARHGAP24, PTPN6, ZNF853, ABHD11, ACOT9, RAB7B, NPEPL1, SEMA4A, IRAK1BP1, IER3, BST1, NCF1, ALDH3A2, SFXN3, CTSL, CYP2E1, TMEM71, RIN2, MPO, CRISPLD2, CD300C, ZNF493, ARPP21, RNASE6, EVI2A, UNC5A, BCL2L11, SNX10, ADAMTS15, STXBP5, SIRPB1, KCNQ5, SULF2, STMN1, HOXA3, FGD2, ATP6V1B2, PECAM1, AANAT, MPZL3, CRYBG1, MEFV, RCN1, PNPLA1, CFL1, ITGB2, NEDD9, JAML, TEDC1, KIF1C, METRNL, CD163, PLD2, VOPP1, TARS3, PTAFR, GPBAR1, RTN4R, CCR1, CASP6, AEBP1, ACSM1, AGPAT5, COMTD1, LGALS3, SH3BP2, MYO1F, ARHGEF1, ZNF124, RYR3, CDH23, PDZD8, KCNC3, MX2, PEA15, CPVL, PUDP, TUBA4A, VNN1, S100A11, SPINT1, MS4A6A, HCLS1, LFNG, GDF11, SPOCK1, SLC37A2, SCPEP1, PTPRJ, RHOU, CAPN2, HPS4, MYOZ3, SLC66A1, ERG, CSK, OR10H1, PNPLA6, UNC119, CD1D, POU2F2, ADGRE3, PALM, FCGR2B, BCL2, ARHGAP27, CAMK1, ZBTB10, GABARAP, PPFIBP2, CALR, CATSPER1, CREB5, TBC1D9, AKAP7, CCDC57, IRAG1, CTSS, APOBEC3A, ANXA5, CBR1, PSRC1, ZCCHC18, SGTB, ZBTB7B, C2, RAB24, ADA2, CST3, RNF43, HOXA7, ZNF660, CDC42SE1, RXRA, SYT17, LYZ, ITGAX, STOX2, PLXNB1, UBXN11, PEPD, CCND3, SHISA4, LRP12, ZNF566, ZNF254, RHOG, GAS2L3, RRAS, ZBTB47, ZNF385A, FBXL5, ZFTA, SQOR, VPS37C, SHKBP1, NADK, RGS19, HIGD2A, BCR, MS4A14, ARRB2, CYTH4, STAT6, CD1A, SLC25A29, CLCN5, TNFSF12, MAP3K3, CCL23, CACNA2D3, HSPA6, FFAR2, UBTD1, ARPC4, BATF2, LCP1, HVCN1, APOBR, RELL2, CCDC69, CYRIA, APOA2, CD74, SHTN1, P2RX7, DUSP6, TNFRSF8, TNFSF10, ZNF69, ZNF366, VNN2, CORO1A, DBNL, CHST7, THEMIS2, TYMP, IQSEC1, TNS3, CT45A1, RENBP, KIAA1958, PTK7, PPM1H, TFE3, ABI3, ZNF296, F12, PGAM1, CD300A, FTL, CYP4F2, CEBPB, HCK, SLC26A6, SLC24A3, CD200R1, S100A8, HDAC9, CFP, ZNF491, SIRPD, DENND11, AIF1, FGR, RIPOR2, GAA, LRP1, GNS, UGT2B28, G6PD, ARAP1, PRSS57, MYO1G, SYK, HLA-E, MTMR14, SEC23B, ECHDC3, ANKRD27, ALS2, C5AR1, CTSH, TFEB, STS, MICAL3, CIDEB, PLD3, CHCHD10, LDLRAD3, NUAK2, MYCL, FAM117A, ZNF551, TMEM120A, CLEC7A, PIK3AP1, TKT, MCEMP1, SECTM1, ZNF221, HMOX1, FAM50A, MS4A4A, MT1E, OSCAR, FLOT1, NPTN, IL17RA, DNASE1L1, HOXA5, EIF4E3, KLHL23, TTYH3, TRIM7, MOB3A, ACSM3, ZMYND15, KIF16B, JOSD2, PLPPR2, TTC7B, TNFSF13B, TICAM1, ARHGEF10L, LYN, SCMH1, NOTCH2, LTA4H, TUBB4A, IGF2R, HHIP, VSIR, GLIPR2, GRTP1, BRI3, AP1S3, TTC23, RP2, PABPN1L, SMCO4, ZNF433, ADCY7, STX12, UPK3A, ZDHHC9, CPM, MAST3, FTH1, RNF135, EPB41L3, MAP2K1, MSANTD3, TNFSF8, NAMPT, CD14, HGF, GSTP1, KCNMB1, OASL, PRKCD, SLC67A1, IFNGR2, GASK1B, SIGLEC7, NAGA, KDM5B, NUCB2, RGS14, MILR1, CD68, ZNF320, LILRB3, BCL2A1, PDE3B, NOD2, SHF, MYB, TNFSF13, TMSB4X, LGALS1, ADAM15, KIT, FCGR1A, WDR49, NHSL2, IDH1, VWCE, RASSF4, TNFRSF1B, KCTD17, KLK1, FCGR2A, PPT1, ACP3, HIP1, PLBD1, EVI2B, LGALS2, ABCA7, LIMK1, SIRPA, ELF4, ABHD6, ZNF439, GAL3ST4, ADAP2, SERPINA1, TCIRG1, SLC27A2, CDC42EP1, ZNF8, CUEDC1, NLRC4, CLEC4A, MCTP1, ALDH3B1, ESRRA, ITGB7, TMEM64, GASK1A, SLC6A6, SLC6A12, SLC38A12, TRAT1, HEXB, FGD4, SRGAP2B, LST1, BBOF1, NINJ1, LRP10, TGFB1, LPO, CD33, FRAT1, PLBD2, TPMT, ZNF43, CRACD, MIB1, SIDT2, SH3TC1, YES1, ZNF467, LSP1, ZFHX2, MSR1, RTP4, CPPED1, MATCAP2, VCAN, ADISSP, ZNRF1, TRIM24, BIN2, DNAJC5, FLNA, HLA-DMA, ACOX2, LAPTM5, OSBPL11, AQP9, PRELID1, S100A4, NAIP, PKM, SH2D3C, PRKACA, MFSD2A, SLC43A2, TLR8, CTXN1, SCIMP, MARCHF1, NAAA, TBC1D2, ZNF608, UGT3A2, QSOX2, ZFP82, SLC30A1, ZNF682, PLAGL1, BATF, NLRP3, SLC8A1, MYOF, PPM1M, RHOBTB2, FUT1, SERINC2, NAGK, SAMD11, PTPRE, LILRB2, AP1S2, NCEH1, STXBP2, PTPRC, ARHGAP23, GPR12, NLRP1, ACTB, GRINA, C1orf162, NIBAN2, SSBP2, ITGAL, ADGRA2, OGFRL1, COL14A1, CCND2, SPTBN2

Column: Table1.XLSX-Table_S4-Unnamed_1
Caption: Click here for additional data file
Genes (145): PLCD3, C6orf89, LILRB3, THBS1, CRIP1, WIPI1, SLC24A3, NOTCH1, ADSS1, IRS2, ACSL1, LILRA6, NUDT14, PITPNC1, SPRY2, PYCARD, TNNI2, CD300E, KBTBD11, PLA2G4A, HTR1F, S100A12, PTK2, S100A9, MTCH1, ITGAL, AKT1, ZNF654, ARSG, NLRP12, HPSE, LILRB2, AMZ2, CD300A, SLC16A6, RBPJL, NCOR2, ATP6AP2, BATF, TMSB4X, S100A4, SIVA1, NRARP, EHMT1, JDP2, DIPK1B, PLD4, EGFL7, SDC3, TREML2, PRKACA, HNF4A, ITGAX, PAQR8, TREM1, KCNQ1, RNF224, LCN10, LCN15, SLC25A24, TREM2, PGC, TMEM203, KNDC1, PDGFC, THBD, CST3, SLC39A1, S100A6, MATN4, PI3, KLF4, LSP1, C3orf38, DBNDD1, LILRA5, NPDC1, SLC34A3, TFEB, UBC, BPGM, KIR2DL4, TOLLIP, TEDC1, CALD1, CD300C, IFITM10, ABRAXAS1, COQ2, ZNF438, TLR8, CGGBP1, UTF1, LAPTM5, TRAF2, SLPI, CCND3, CTSD, STX4, SH3TC1, VENTX, ENTR1, ADGRE5, TOX, PRSS36, LCN6, POU2F2, BCKDK, FMNL1, FGD2, ARHGEF10, STK32C, AGBL3, EEIG2, TMEM167B, ITGAM, ABCA8, COL4A2, S100A8, GPSM1, PNPLA1, WDR47, NPC2, LILRA1, PFKP, S100A5, CD300LF, QSOX2, PTPRU, RLN3, TENT5C, KAT8, LCN8, GRB2, CD93, CCDC187, TSC22D3, VAV3, GPR132, RAB9A, CDKN1A, TLR7, S100A3, DENND4B, CD300LB

Column: Table1.XLSX-Table_S5-Table_S5_univariate_cox_regression_analysis_identify_prognostic_DEGs
Caption: Click here for additional data file
Genes (246): LAMTOR2, ZSCAN23, PDLIM2, ARHGAP45, IFI27L2, CCDC88B, PRELID1, FERMT3, ITGB7, STARD8, CUEDC1, UGT3A2, OGFR, HOXA7, AIM2, ITGAL, IL12RB1, SFXN3, HIGD2A, OAZ1, FGR, AVPR1B, SH3TC1, IRAK1BP1, ITGAX, ZNF491, DUSP7, ECHDC3, GRK6, CRIP3, RHOBTB2, HLA-DRA, ARHGAP4, G6PD, UNC93B1, ZNF66, PYCARD, NRGN, ZNF493, STK26, CYTH4, TRAT1, RINL, RAB3A, RRAS, STK32C, DENND11, CLCN5, PTPRO, CCND3, PDE7B, RAB29, MYB, CEP41, TGFB1, CYP4F2, ARAP1, HOXB5, CEBPB, ARHGAP30, FTH1, HLA-DMA, TFE3, ADAM15, ZNF107, MPO, DESI1, ZC3HAV1L, LPO, NRBP2, AIFM2, LGALS1, ARHGAP27, SLC14A1, RAB7B, HOXA9, RENBP, KIAA0930, PBX3, BATF, ZNF608, HLA-E, COMTD1, KCNMB1, DNASE1L1, TNNI2, WDR49, FLNA, CSRP1, OAS1, HTATIP2, ASB2, TFEB, CHLSN, PDE3B, CHMP4B, ABCD1, LILRB4, SMAD3, S100A4, BCL2L11, PRSS36, SH3BP1, HGF, ZNF43, RNPEPL1, SLC29A4, PDZD7, EFHD2, CTH, SIPA1, CSK, CD300LF, PMM1, ETV6, ZNF439, PLXNB1, RHOBTB3, ABHD11, RGS19, RGS10, HLA-DRB1, KBTBD8, F12, GNGT2, ATP13A2, CAP1, LRRC25, ITPK1, SAGE1, GPC2, RELT, RGS9BP, TOMM40L, PIK3R5, HOXA10, NMT2, VENTX, DLL3, KCTD17, CSTB, EHBP1L1, PRRT4, LST1, IRX1, CASTOR2, PLCB2, BST2, BIN2, TWF2, CD74, ZNF385A, SAMD11, HIVEP3, CHST7, AFF2, TRIM8, RPS6KA1, VSIR, TRIM24, ARPC4, GRINA, TMEM229B, JPH4, PEA15, ZNF124, ZNF385C, CD300A, MVP, VNN1, TICAM1, MYO7A, CHCHD10, SH3BGRL3, BCKDK, SERPINI2, CBR1, TRH, SLC24A3, UCP2, CYP2E1, CD37, ITPR2, PARP3, AKR1B1, WAS, STXBP5, LSP1, CIROZ, ADISSP, DNAJB6, KCNE1, PPP1R18, HTR7, TRIM6, ATP6V0E2, VDR, IL10, SPATA9, PLA2G4A, LSM10, RHBDF2, ITGB2, HCLS1, ABI3, C1orf54, CRIP1, ZNF296, CORO1A, SORT1, SERINC5, MT1E, IL4I1, FRMD6, PTPN6, HCK, HDGFL3, ACOT9, NDFIP1, CCL23, SELPLG, NUCB2, OAS2, KIAA1958, GPR132, CTSD, GPX1, ZNF20, ARL6IP5, BLOC1S1, GSTP1, BCL2A1, PNPLA6, SLC66A1, CPNE8, DOK2, KDM5B, RGS14, TMT1B, ZNF254, MIB1, KIAA1549, CFL1, AIF1, C1QTNF3, NTNG2
